Paper: PMC13714612
Gene lists read by software from the paper's tables and supplementary files (Rummagene). Names were converted to human gene symbols, whatever the organism studied; row order is not kept.

Column: BCP-92-3902-s001.docx-2-Gene_name
Genes (86): EGFR, BUB1B, BTK, BRAF, CASP2, CASP6, DPP4, CKB, B2M, APOA2, ARID1A, ARAF, CXCR6, EP300, CXCR2, AXIN1, APC, CASP8, AXIN2, AGTR1, CXCR5, CASP5, CCND1, ACACB, ANGPTL1, ANGPTL4, DLC1, CASP10, DPP7, BAX, DPP10, APOA1, BLK, AOC3, CASP3, ANGPTL5, DPP3, CASP1, CAV2, ABL2, DPP8, CAV1, ANGPTL7, CXCR1, ANGPTL3, BRCA2, BMX, ABL1, CSF1R, DDR2, ANGPTL6, APOB, AXL, ANGPTL2, APOE, BRCA1, AURKA, AKT2, CASP4, AOC2, APOM, AGTRAP, CASP9, AKT3, CDK4, CDK6, CKMT2, EPHA1, ACACA, CTNNB1, ALPL, LMTK1, CDKN2A, APOC1, DDR1, DPP9, BUB1, CEACAM5, CSK, ALPI, CCNE1, CXCR4, CKMT1B, CASP7, ACKR3, AKT1

Column: BCP-92-3902-s001.docx-2-Gene_name_1
Genes (85): EPHA7, GOT1, FLT4, EPHA10, GPX4, IL15RA, IL18R1, FES, GPX2, GOT2, FGFR4, GPX7, IL13RA2, IL12RB1, FER, GPX3, FGFR1, IL17A, HCK, EPHB1, IL33R, FCGRT, EPHB6, IL17B, IGF1R, EPHA2, IL1B, IL17C, IL12A, ERBB2, IL17REL, ERBB4, IL10RB, IL1RAPL2, IL12RB2, GPX8, IFITM3, IL17RA, FGF21, IFITM2, FGFR3, GPT, IL10, FLCN, EPHB4, EPHA5, FGR, GLP1R, GPT2, IL19, IL18RAP, IL38, IL17RD, HASPIN, IL17RE, FYN, IL16, IL1R1, FGFR2, FLT1, IL10RA, GPX1, EPHA4, IFITM10, IL17RC, HMGCR, EPHA3, IL1RAPL1, HRAS, IL1R2, IFITM1, IL15, IL11, IL18, FRK, FLT3, EPHB3, EPHB2, IL11RA, IGF2R, IL17RB, IL13RA1, GPBAR1, ERBB3, GSR

Column: BCP-92-3902-s001.docx-3-Gene_name
Genes (84): LGALS9, INSR, IL2RG, IL23R, IL21, IL34, IL3, LGALS1, IL27RA, JAK1, LOXL2, IRAK4, IL21R, IL4R, KIT, INSRR, ILK, KRT19, LOXL1, IL37, IL31RA, IL32, IL2RB, IL36R, IL4I1, IL6, LTK, IL6R, LGALSL, IL23A, IL31, IL5RA, JAK3, IL2RA, LYN, IL4, ILF3, MAPK1, LGALS14, LGALS12, IL26, JAK2, LGALS7B, LCK, MAP3K5, LOXL4, IL22RA2, KSR1, LOXL3, LGALS3, LGALS8, IL20RA, IL36B, IL27, KDR, CXCL8, IL7R, LMTK3, LGALS9B, IFNLR1, KSR2, LGALS2, IL22RA1, IL25, LMTK2, IL9, IL6ST, LGALS4, IL3RA, IL5, ITK, IL1RN, IL33, IL7, KRAS, IL36A, LGALS9C, MAPK10, IL2, IL20RB, MAP2K2, ILF2, IL9R, MAP2K1

Column: BCP-92-3902-s001.docx-3-Gene_name_1
Genes (85): PPARG, PRKCZ, RAD54B, PNPLA6, NTRK1, PDGFRB, MAPK14, PLCG1, PRKCB, NR1H4, PAK4, MTOR, PTK2B, PDCD1, PTK2, PNPLA3, PLK3, PARP2, MUC1, NTRK3, PTEN, MAPK13, PLA2G2A, MAPK11, NR5A2, PIK3CA, PRKCA, PTPRJ, PTK7, PMS2, PTPN12, MAPK15, PAK1, MATK, MAPK9, NPR3, PDIA6, PRKCE, NRAS, PDIA3, P4HB, MET, NPR2, PTK6, PPARA, PRKCD, PDIA4, NPC1L1, ROR2, NPR1, RAF1, PDGFRA, PGR, PARP1, PRKCQ, MAPK8, MST1R, MAPK3, PDGFRL, MAPK12, MAPK6, RET, PDIA5, PLK1, MERTK, MUSK, PRKCI, PMS1, ROR1, PPARD, PAK3, PAK6, MCC, MC4R, NR3C2, MAPK7, MSH2, PKDCC, PLK4, PRKCH, MAPK4, MYC, PAK2, PLK2, MLH3

Column: BCP-92-3902-s001.docx-4-Gene_name
Genes (59): VEGFC, TLR9, TNK2, STAT2, TLR6, TEX10, TEX22, TEX15, TEX30, SERPINH1, TEX9, VEGFB, STAT6, TNK1, TEX264, TNNI3K, STAT5B, TNC, TIE1, TYRO3, TLR7, RYK, TEX11, SCD, TMX3, STYK1, STRAP, TEX28, STAT3, TEX26, MAP3K20, TEX35, TEC, THRB, TEX29, CIMIP4, SRC, TP53, STAT1, STAT5A, TLR4, TEX261, SYK, STAT4, TEX14, TXK, TYK2, TLR8, TGFBR1, TLR3, TLR10, TEK, ZAP70, TLR1, TLR2, YES1, TLR5, TEX2, SEPTIN9

Column: BCP-92-3902-s001.docx-5-Gene_protein
Genes (32): STAT1, TEX264, IGF2R, CAVIN1, ILF2, CAV2, ILK, STAT3, CAV1, PDIA3, ILF3, B2M, PLA2G2A, PDIA5, SERPINH1, BAX, GPT, EGFR, CAVIN2, ALPL, GOT2, ACACB, PDIA4, PDIA6, AOC3, GPX1, LGALS4, APOE, CTNNB1, TMX3, DPP4, GSR
